Paper: PMC9164488
Gene lists read by software from the paper's tables and supplementary files (Rummagene). Names were converted to human gene symbols, whatever the organism studied; row order is not kept.

Column: 13059_2022_2692_MOESM2_ESM.xlsx-HDST_breast_cancer-HDST_breast_cancer
Caption: by multiple molecular and cellular processes related to cell-cell interactions (Fig. 5A–D). For example, **2**  Additional file 2: Table S1. Signature genes of the HDST breast cancer data
Genes (175): AATF, ABR, ACSS2, ADAM23, ADAMTS13, ADAP1, ADAP2, AGBL5, AKT3, ARHGDIA, ARPC5L, ATP6V0D1, AZGP1, BOLA3, BORA, BTN3A2, C21orf58, CALR, CAPS, CAPZB, CARMIL1, CBFA2T2, CCDC175, CCHCR1, CCL26, CCS, CDK12, CFD, CHPF, CIB1, CLTA, COL1A1, COMMD1, COPS9, CPB1, CTBP2, CTTNBP2, DENND6B, DGAT2, DHX15, DIP2B, DNASE1L2, DTWD2, DYSF, EIF5, ELK3, EMP2, ENSA, ESR1, ETFB, FAM193B, FLOT2, GABBR1, GALNT12, GATAD2A, GIPC2, GPATCH8, GPR37L1, H2AJ, H2BC3, HECW1, HERC1, HGH1, HMBOX1, HSPG2, HSPH1, IFT38, IGFBP6, IRX2, KCNC4, KHSRP, KIAA0040, KIF22, KIFC2, KPNA1, KRT18, LUC7L, MAF1, MED16, MFGE8, MGST3, MICALL2, MICU1, MMAB, MMP14, MRPL57, MRPS7, MSL1, MT2A, MYL9, MYO1F, NMRAL1, NPIPB4, OSBP2, OST4, PABPC1, PAX5, PIGQ, PKHD1, POLD4, POLR2K, POLR2L, PPP1CA, PRAG1, PRKX, PRMT2, PRSS8, PSD4, PSMD3, PTPRG, QSER1, RABEP2, RAI1, RASGRP2, RELL1, RGS7, RIMS4, RPF1, RPH3A, RPL10, RPL36, RPL37A, RPLP1, RPLP2, RPS11, RPS14, RSPH10B, RXRA, RYR1, S100PBP, SDC1, SEC63, SHANK2, SHMT2, SLC22A9, SMC6, SMURF2, SNAP47, SOX4, SPART, SPATA2L, SPOP, SRR, SSUH2, STARD7, SUPT16H, SYTL1, TBC1D9, TCOF1, TECR, TMEM132A, TMEM203, TMEM259, TMPO, TMSB10, TNIP1, TRIM5, TRPV2, TRUB2, TTF1, TXNDC17, UBE3D, UGDH, UGT3A2, UPP2, USF2, VCL, VPS13B, VPS25, WAC, ZDHHC12, ZMIZ1, ZNF385D, ZNF680, ZNF875
